Source: Rummagene, which extracts columns of genes from supplementary tables. Genes are given as human symbols even where the study used another organism, and not in the table's order.

Genes (95): ANK3, AQP3, AREG, BATF, CAMK4, CAPG, CCL3, CCL3L1, CCL4, CCL4L2, CCL5, CCR7, CD4, CD40LG, CD63, CD7, CD74, CENPF, CMC1, CORO1B, CRIP2, CRTAM, CTLA4, CTSW, CXCL13, DGKA, DTHD1, EFHD2, ERAP2, ERN1, FGFBP2, FKBP11, FKBP5, GNLY, GPR171, GZMB, GZMH, GZMK, HLA-DMA, HLA-DQA1, HLA-DQB1, HLA-DRA, HLA-DRB1, HMGB2, HOPX, IER3, IFNG, IKZF1, IL6ST, IL7R, JAML, KLF3, KLRB1, KLRD1, LAG3, LAIR2, LGALS3, LTB, MAF, MAL, MATK, MYBL1, NKG7, NLRC5, NR3C1, NUCB2, PDCD1, PGM2L1, PLAC8, PLCG2, PLEK, PRF1, PTTG1, RTKN2, SELL, SESN3, SETX, STMN1, TBC1D4, TIGIT, TNF, TNFRSF18, TNFRSF4, TNFSF9, TPSAB1, TPSB2, TRIM56, TSHZ2, TTN, TUBA1B, XCL1, XCL2, YBX3, ZEB2, ZNRF1
Column: 41586_2023_6708_MOESM5_ESM.xlsx-T_cell_cluster_marker-Unnamed_2
Caption: cells and mRNA principal components for myeloid, stromal and endothelial cell states (Supplementary Figs. **5**)  Supplementary Table 5

Genes (46): ANXA4, ARHGAP24, ARL4C, C1orf162, CCR6, CD22, CD24, CD38, CD72, DERL3, DUSP4, FCER2, FCRL5, FKBP11, GABARAPL2, GAS6, HLA-DRA, HOPX, IL4R, ITGAX, JCHAIN, JSRP1, LDLRAD4, LTB, MS4A1, MTSS1, MZB1, NIBAN3, NUCB2, PLAC8, PLEK, PRDM1, PRDX4, QRSL1, REL, RIPOR2, SCIMP, SDC1, SHISA8, STAG3, TCL1A, TNFSF9, TRAF5, VPREB3, XBP1, ZEB2
Column: 41586_2023_6708_MOESM5_ESM.xlsx-B_cell_cluster_marker-Gene
Caption: cells and mRNA principal components for myeloid, stromal and endothelial cell states (Supplementary Figs. **5**)  Supplementary Table 5

Genes (100): ABI3, ADGRG1, AKR1C3, AREG, ASPM, BIRC3, CARHSP1, CCDC167, CCDC88B, CCL3, CCL3L1, CCL4L2, CD160, CENPF, CLDND1, CLIC3, CMC1, COTL1, CRTAM, CSF2, CX3CR1, DUSP2, DUSP4, DUT, EBP, EGR1, EIF3G, EPSTI1, FCGR3A, FCRL6, FDPS, FGFBP2, GATA3, GK5, GNLY, GOLGA8B, GZMH, GZMK, GZMM, HMGB2, IER3, IFI44L, IFI6, IFIT3, IFITM3, IL7R, IRF7, ISG15, ITGAX, ITM2C, KDM6B, KLRB1, KLRC1, KLRC2, KLRF1, KRT81, LMNA, LST1, LTB, MDFIC, MKI67, MX1, MYOM2, NCAM1, NCOR2, NFKBIZ, NR4A3, NUSAP1, OASL, PCNA, PCSK7, PLAC8, PRNP, PRSS23, PTGDS, PTGER4, RANBP1, RRAD, SAMSN1, SELL, SH2D1A, SIVA1, SLFN12L, SOCS3, SPINK2, SPON2, SRGAP3, STMN1, TCF7, TENT5C, TNFAIP3, TNFRSF4, TOP2A, TTN, TUBB, TYMS, UNC93B1, XAF1, XCL1, ZNF683
Column: 41586_2023_6708_MOESM5_ESM.xlsx-NK_cell_cluster_marker-Gene
Caption: cells and mRNA principal components for myeloid, stromal and endothelial cell states (Supplementary Figs. **5**)  Supplementary Table 5

Genes (73): APOE, ATF3, C1QA, CCL13, CCL17, CCL18, CCL19, CCL8, CCR2, CCR7, CD1C, CDKN1C, CLEC10A, CLEC4C, CLEC5A, CLEC9A, COLEC12, CST7, CX3CR1, CXCL10, CXCL11, CXCL13, CXCL3, CXCL9, EBI3, EGR1, EREG, F13A1, FABP5, FCER1A, FCGR1A, FCGR3A, FCN1, FERMT2, FN1, FOLR2, FSCN1, G0S2, GBP1, GZMB, HBEGF, HES4, IER3, IER5L, IFI27, IFIT1, IFIT3, IFITM3, IL1B, IL1R2, LAMP3, LPL, LYVE1, MARCO, NUPR1, PID1, PLAC8, PLCG2, PTGDS, RNASE1, S100A12, S100A8, SELENOP, SLC40A1, SLCO2B1, SPP1, STAB1, TCF4, TCF7L2, TIMD4, TNF, VCAN, VSIG4
Column: 41586_2023_6708_MOESM5_ESM.xlsx-Myeloid_cell_cluster_marker-Gene
Caption: cells and mRNA principal components for myeloid, stromal and endothelial cell states (Supplementary Figs. **5**)  Supplementary Table 5

Genes (77): A2M, ACTA2, AGT, AMTN, APOC1, APOD, APOE, AQP1, ASPN, BCAM, C1QTNF3, C3, C7, CAPG, CAPS, CCL13, CCL19, CCL2, CD34, CD74, CFD, CHI3L1, CHI3L2, CLIC5, CLU, CMKLR2, COL15A1, COMP, CPXM1, CRABP2, CTHRC1, CXCL10, CXCL12, CXCL14, CXCL9, CYGB, DEFB1, DIO2, DKK3, FBLN2, FGFBP2, FMOD, FNDC1, GAP43, GGT5, GJB2, HBEGF, HTRA4, IGFBP6, ITGB8, ITGBL1, KCNMA1, LAMA2, MATN2, MCAM, MFAP5, MMP1, MMP3, MT1G, MYH11, MYLK, PCSK6, PI16, POSTN, PRG4, PTGDS, RAMP3, RGS5, RSPO3, SCG2, SERPINE1, SFRP1, SFRP2, SFRP4, TBX2, TINAGL1, TMEM196
Column: 41586_2023_6708_MOESM5_ESM.xlsx-Stromal_cluster_marker-Gene
Caption: cells and mRNA principal components for myeloid, stromal and endothelial cell states (Supplementary Figs. **5**)  Supplementary Table 5

Genes (46): ACKR1, AKAP12, AKR1C1, APLN, APLNR, ATF3, CCL14, CCL2, CCL21, CCL23, CLU, COL12A1, CRHBP, CXCL12, EFEMP1, FBLN5, FOS, GJA4, GJA5, HEY1, HLA-DQA1, HSPA1A, ICAM1, IGFBP3, IL1R1, ITIH5, LIFR, LYVE1, MPP7, MRC1, NOTCH4, PARD6G, PDPN, POSTN, PROX1, RGCC, SELP, SEMA3G, SOX17, SPARC, SPP1, SYNM, TFF3, THY1, TNFRSF4, VEGFC
Column: 41586_2023_6708_MOESM5_ESM.xlsx-Endothelial_cluster_marker-Gene
Caption: cells and mRNA principal components for myeloid, stromal and endothelial cell states (Supplementary Figs. **5**)  Supplementary Table 5

Paper: PMC10651487
